Paper: PMC12217742
Source: Rummagene, which extracts columns of genes from supplementary tables. Genes are given as human symbols even where the study used another organism, and not in the table's order.

Column: 41538_2025_Article_478.nxml-Table_3-Gene1
Genes (9): ABCB4 ACOT2 CNTNAP5 ELMO1 KRTAP23-1 PRKCB RAB40AL SCNN1A TAS2R46

Column: 41538_2025_Article_478.nxml-Table_3-Gene2
Genes (9): CACNA2D2 CASR GRM1 OTOP1 SCNN1G TAS2R4 TAS2R60 TAS2R7 TMPRSS4

Column: 41538_2025_478_MOESM1_ESM.docx-5-Gene1
Genes (18): ABCB4 ACOT2 CDH15 CNTNAP5 ELMO1 KRTAP23-1 LYRM9 MITF PDCD1LG2 PRKCB PVR RAB40AL SCNN1A TAS2R41 TAS2R45 TAS2R46 TAS2R60 TEK

Column: 41538_2025_478_MOESM1_ESM.docx-5-Gene2
Genes (19): AVEN CACNA2D2 CASR CHMP4A DDX46 GRM1 LPCAT2 OTOP1 SCNN1G TAS2R10 TAS2R19 TAS2R39 TAS2R4 TAS2R40 TAS2R41 TAS2R60 TAS2R7 TAS2R8 TMPRSS4

Column: 41538_2025_478_MOESM1_ESM.docx-6-Gene1
Genes (13): ACOT2 BNIP3 CASR GPRC6A GRM1 GRM4 LPAR5 MYOM2 PIK3CB PRKCB PTBP3 SOX6 TAS1R1

Column: 41538_2025_478_MOESM1_ESM.docx-6-Gene2
Genes (12): CASR GP2 GRM1 HOXA4 LRRN4CL OR51V1 SMIM29 TAS1R1 TAS1R3 THEM4 TRIM36 ZNF480

Column: 41538_2025_478_MOESM1_ESM.docx-7-Gene1
Genes (8): CALHM1 CALHM3 CSNK1D DIRAS3 SCNN1A SCNN1B SCNN1D USP2

Column: 41538_2025_478_MOESM1_ESM.docx-7-Gene2
Genes (13): C1orf54 CALHM1 DPY19L1 EPN1 EXOC1 LRIF1 RAB17 SCNN1A SCNN1D SCNN1G SPATA6 SUMF2 TMPRSS4

Column: 41538_2025_478_MOESM1_ESM.docx-8-Gene1
Genes (10): ABCB4 CDC42EP1 CHRNA4 GOLGA7B KRTAP23-1 OTOP1 PSMB11 RPL22L1 TEX13C UQCC3

Column: 41538_2025_478_MOESM1_ESM.docx-8-Gene2
Genes (6): GPX8 LHX9 MYRFL OSBPL8 OTOP1 SERTAD4

Column: 41538_2025_478_MOESM1_ESM.docx-9-Gene1
Genes (14): CDH15 CNTNAP5 ELMO1 LYRM9 MITF PDCD1LG2 PVR RAB40AL SEC23B TAS2R41 TAS2R45 TAS2R46 TAS2R60 TEK

Column: 41538_2025_478_MOESM1_ESM.docx-9-Gene2
Genes (15): AVEN CACNA2D2 CHMP4A DDX46 LPCAT2 TAS2R10 TAS2R16 TAS2R19 TAS2R39 TAS2R4 TAS2R40 TAS2R41 TAS2R60 TAS2R7 TAS2R8

Column: 41538_2025_478_MOESM1_ESM.docx-10-Gene1
Genes (7): CDK1 PIK3CB PTPN7 SHTN1 SOX6 TAS1R2 TAS1R3

Column: 41538_2025_478_MOESM1_ESM.docx-10-Gene2
Genes (12): ANGPTL2 CNTNAP3B GPBP1L1 MRPS30 MTR RNF115 RNFT2 TAS1R2 TAS1R3 TECTB TRIM31 ZBP1
